Paper: PMC12574175
Gene lists read by software from the paper's tables and supplementary files (Rummagene). Names were converted to human gene symbols, whatever the organism studied; row order is not kept.

Column: 41065_2025_Article_586.nxml-Table_1-Target
Genes (10): MSMO1, SLIT2, NLRP3, XBP1, BTG2, CYLD, METTL3, EGFR, PTEN, RAB5B

Column: 41065_2025_586_MOESM1_ESM.xlsx-Supplementary_S2-mRNAs_up-regulated_in_3D
Genes (872): SERPINH1, ORC4, CDNF, THRA, SLC7A2, AURKA, UBXN2B, LASP1, HELLS, GTF2H2, ZNF614, HEY2, ILDR1, UTP6, YPEL1, MYH10, GUF1, ZNF652, EPHA4, DHFR, LRP12, STX16, STAC2, MTSS1, LDB1, GLO1, SFXN5, ZFYVE21, NCAPG, ZNF736, CYP4V2, HOMER2, PRR11, SRSF9, RAB14, TFDP2, EXO1, LRRCC1, NME4, SLAIN2, TRPC4AP, ZFP14, MAPK13, TLE3, CDKN1B, PDE7A, CCDC34, SOCS7, RAD51AP1, SYAP1, VAPB, SNF8, LRRC58, ZNF548, RFWD3, COLEC12, AATF, AP1G1, CSE1L, SIX1, FANCF, KPNA5, RAB3D, PLEKHG4B, FBXW2, SCARB2, NUTF2, UBE2B, TADA2A, POPDC2, ZNF594, ZNF664, ZNF124, ZBTB34, ZNF845, SEMA6A, ELP3, LMLN, EAF2, LPIN2, SCD5, SPDL1, HCAR1, ZNF607, EEIG1, ARHGEF10, MRPL45, NR2F2, DSP, GPX8, HIF1AN, DTX3L, DNMT3B, CD276, PAIP1, OCIAD1, ZNF700, FEM1C, VAV3, ZNF248, VPS37B, DDX19B, SLC48A1, ZNF25, AFF3, SPTAN1, LCOR, GTF2E1, SCRN1, ZNF100, SLC39A6, UCK1, MYOF, ZSWIM6, RHOT1, CA2, ABR, MAD2L2, STXBP4, HIF1A, ZNF85, SLC25A36, SKA2, SMIM14, AKAP5, GRAMD4, GTF3C6, SESN1, NUDT19, SHISA2, COL12A1, ATG2A, USP14, GCNT1, FOSL2, ZC3H7B, DMKN, ZNF24, TMEM216, MYO1D, KLF3, POLD3, PDK3, RSRC1, MARVELD2, ERGIC2, VAC14, PLXDC2, PNMA1, MORF4L1, ZNF419, ZNF346, PTPRM, ZNF525, CDIPT, SOX6, C5AR2, ASAH2B, IRX4, CYB5B, RFC1, ID2, TMEM106B, VAPA, FAM111B, EGLN3, CACHD1, LRIG1, CPSF2, BRCA1, ALDH9A1, REEP1, FAIM, TTK, TAF15, IGFBP3, ACSF3, CCDC7, RALGPS1, RAB2B, FBXO21, PARP2, ITGB1, RBBP4, LMX1B, SMAD4, ACACA, TTC21B, SETBP1, MBD4, PSMD3, ZNF532, SYNRG, GRB10, PMAIP1, DUSP14, SLC7A6OS, C1orf53, ZNF562, IGFBP5, PER3, RNMT, RNF138, SNRNP48, TERF2, TCTN1, PALLD, TNFSF15, PIK3R1, BAG6, CENPN, HMGB2, SRCIN1, ZNF780A, PRKACB, ESR1, STOX2, SYNPO2L, E2F5, KDM2A, NCR3LG1, RAB22A, KIAA1586, ALCAM, SUZ12, AS3MT, HDAC6, TBC1D22A, FLNA, DPYSL2, PCDHB6, ACSL1, RMND1, PLEKHM3, TP53INP1, THAP6, HPGD, LZIC, MTMR4, LAMC1, SHOC2, ASPM, YWHAB, SMS, CBY1, CEP70, VPS33A, ASAH2, KHDRBS3, RBM38, PAG1, RHOBTB1, CDCA5, PFN2, IFNGR2, LRRC59, POLQ, LYRM2, SF3B3, ORAI1, ZBTB6, TUBGCP5, ID1, ZNF675, SEL1L, MED13L, PIK3C3, SNRK, ARL6IP6, DUSP6, CASP3, IL17RB, USP32, KLF10, ENPP1, PIP4K2B, MCM2, ELP2, TRIM37, BBS10, MMP16, MOB1B, ARHGAP12, CXCR4, EIF1AX, GSE1, RUNX1, FRA10AC1, ZNF415, PIGA, MSL3, TOB1, TNPO2, TNPO3, C5orf24, C14orf119, ZNF680, VPS37C, MACROH2A2, LYST, TSKU, MCM3, PHF20L1, MEGF9, AR, SP110, ZNF790, BLOC1S2, ELOVL5, KDM2B, NIPA1, ZNF878, DNAJC28, STAP2, FAIM2, C19orf53, KPNA1, ZNF571, ATP8B1, CCNE2, ZNF506, KCNJ13, ZNF8, CAMLG, GLUD1, G3BP2, LCORL, IREB2, ZNF417, EGLN2, ACADSB, KCNK1, HLA-B, PTP4A3, GGPS1, DCTN3, XYLT2, PTEN, SGK3, NSUN3, PPP1R3B, PTK7, PRDM10, MYO1B, PRR4, SLC38A2, AK4, PIAS2, ATP11B, PCDH11X, TXNL1, ADD1, DENND1A, BCL7A, MAPKAP1, DZIP3, ZFP36L1, RBM12B, PPP1R9A, RPGR, FBXO4, IFT38, STK38, OTUB1, CCSER2, FAM114A1, RCN1, SLC6A16, GPR19, ST3GAL5, EID1, ZNF611, USP21, CLK1, ULK1, IGF1R, LONRF2, AFF4, OCIAD2, N4BP1, MYO19, ZNF681, SLC16A13, DPY19L1, C1RL, ZNF519, RAE1, B3GALNT1, ZNF610, BDH2, NOS1AP, AP1S2, ATP11C, BTD, PTGR3, ADARB1, CCNG2, ZNF470, PRRC2A, SEMA5A, C18orf32, NUP188, SPATA6, CREBL2, FAM13B, MSL2, KCNQ5, SIM2, FMOD, ZNF844, CXXC1, DNAAF11, PI4K2B, CCNK, MGST3, INCENP, TRUB2, NETO2, RIDA, DDAH2, CYP1A2, SLC16A14, PPP6C, MAFB, ABL1, ATP7B, ZNF793, LAPTM4B, GRK3, SP100, ECI2, EPG5, MYB, RNFT1, KIF27, STRAP, ZNF93, AP2B1, PRIM1, PKD2, PSMG2, TMEM237, CBX1, KLC1, EMC8, ZC3HAV1L, PPARGC1A, FGF12, ATXN1L, BBX, ZNF264, TXNL4B, DIP2C, ICA1L, WDR82, ZNF138, DGKD, ANKRD12, TBL1X, PHF10, BNIP3L, RGS5, BASP1, RAVER2, ZNF490, ANAPC13, ELMOD2, ZNF573, NPEPPS, DCAF16, ZNF136, PSMD7, CYB5A, HTT, ZBED11, PDCL, GNA13, GDPD1, PALM, ATF2, VCP, RAB6A, BCL2, STS, POLI, PARP1, ZNF253, SLC30A9, PRKAA2, ZNF280C, HMGCS1, DBF4B, RAB6C, TMLHE, CASP8AP2, SEC16A, THEM6, EFR3A, SMYD4, MCM9, SLC15A2, ENPP5, LY6E, SSPN, ACSS1, ZMYND8, MSX2, ZNF468, ZNF543, PTPN2, KIF24, CYP24A1, AREG, ITGA6, FAM162A, STYX, ZNF799, C1QTNF6, NCOA2, COIL, ZFP30, ANKRD40, USP37, SETD3, RPAIN, NREP, ANKRD50, KIAA1328, POLA2, ZNF567, ZNF383, SLC12A7, CNKSR2, AGAP3, ATP5MC1, LRRD1, ZBTB18, WDR31, METTL21A, PTGR2, TRERF1, BAZ2B, CPSF7, ZNF608, MT-ND2, CREBRF, TOX3, ZBTB24, PEG10, ADPRHL1, PIGW, FOXP1, OSMR, STC2, CADM2, TJAP1, HSD17B4, DUSP10, CMTM4, DENND1B, ZNF587, TPK1, EME1, SPOP, SERINC3, PGM3, H2AC15, MTPAP, OXR1, CHMP1B, ANKRD36, EPHB4, P2RY10, DNMT3A, MYBL1, ZXDC, DCAF13, DYNC1LI2, CEP57L1, CWC25, LRP3, PHF19, CLEC7A, CDCA7L, RCC2, PCCB, CCDC9, KIF5B, SLC16A9, MED13, GATA4, LEF1, ZNF706, PBX3, INTS8, IAH1, ARRDC4, SAR1B, ZBTB38, STOML2, PIGN, EMC2, AP3M2, PLEKHF2, BRD3, CCDC77, NLGN4X, USP22, CAPN7, PTCHD1, NFIC, PPP2R5C, DRC9, IKZF3, MTRFR, GALNT3, FRS2, TRMT112, PDLIM3, CXCL12, SMARCA2, SKP1, DBN1, MID2, PRP4K, POLB, B3GNT5, DCBLD2, TRIM28, DHX40, LACC1, C5orf15, ESRRG, GPR83, AUTS2, NCOA3, AFF1, OSBP, MRPS33, CHSY1, ZNF708, EFNB2, FUT8, CD44, KSR2, FOXO3, CDKL2, FAM177A1, BTBD2, KNTC1, ZBTB4, PRRC2B, GABBR1, ZNF350, CARM1, NF1, RNF217, INSIG2, CALCOCO2, C1QTNF3, TSPAN1, SMAD5, CDC7, CCNT2, ISY1, SH3BP2, ACP6, ZNF546, KDM3A, STK4, RFFL, SCYL3, NEK9, ZER1, KLHL15, HLA-DRB1, MAP4K4, CCDC122, TMSB4X, FANCD2, KIFAP3, FYTTD1, DNMBP, MIPOL1, PPP3CA, STK25, NFIX, HOXB13, KLHL23, GOLGA2, FOXA1, PLEKHH1, TTL, PNPLA4, CIZ1, TOX4, PEBP1, DUSP16, MIB1, HNRNPA0, IMPA1, ZBTB2, CREB5, SLC19A2, ALMS1, SPTLC3, ZNF791, FN3KRP, VIM, PSMC3IP, DNAJB5, ZNF84, SNX25, SRSF1, SSH3, SFR1, FBXL5, PRKX, FAM227A, CDK14, TSR2, SHROOM3, RAD51C, NUF2, EAPP, USP51, LOXL1, ARMC8, ZNF780B, RUNDC3B, CDK2AP1, MED28, METTL18, BRIP1, ORMDL3, SMN1, MBOAT1, CFAP263, TCEA3, NFATC3, ZNF585B, AZIN1, AKAP8L, KDSR, TTPAL, CMBL, ATMIN, ZNHIT3, ARRDC3, MLLT6, IL7, UBE2K, WWC3, SLC39A8, IQCB1, ZCCHC14, RPP30, KIF1A, MUC1, RNF125, CDK5RAP2, QDPR, ZDHHC2, PRLR, SDCBP, DKK1, WDR89, ZFAND1, SLC1A4, BTG2, UNC13B, ZDHHC11, CCDC14, ACTR1A, UQCRB, PSMD11, PHF3, ADAT1, ZNF566, SET, CA5B, PPEF2, IRAK1BP1, DDX52, APOBEC3F, MSI1, MAPK10, FBXO31, FAM168A, NNT, TMCC1, GOLGA1, DENR, PTRH2, CD164, SANBR, VAMP2, TOPBP1, PPP2R2A, PTK2, GKAP1, PDK1, SBK1, PTPRG, MYEF2, MLF1, DSE, ZNF776, MCM6, IGFBP4, ZNF554, RBBP7, TRAK2, BDH1, ZNF763, XRCC2, PIK3R4, C11orf24, MANEAL, PDCD10, PITPNC1, SLFN5, YES1, ADIPOR2, PIGO, PPM1D, TBL1XR1, IER3IP1, GOLGA8B, CDK2, DPYSL5, RBPJ, CHN1, SYNE2, NUP54, ABCC3, CSTF1, NCOA6, SH3BGRL, SMO, PARP9, CAD, SC5D, ZNF669, EEF1A2, ATF7IP, UBE2Z, PHB1, ARSJ, FZD4, DYNLL2, MOSPD2, YAP1, BZW1, DNM2, PATZ1, ADNP2, ZNF703, TXNIP, SAMD13, RDM1, NEO1, PBRM1, MIS12, RWDD2A, OTUD5, FKBP4, CCDC59, ITCH, TMTC1, TCF3, RPS6KB1

Column: 41065_2025_586_MOESM1_ESM.xlsx-Supplementary_S3-mRNAs_Down_in_3D_culture
Genes (1048): OSBPL2, OTUD7B, ALDH1B1, SDHB, CDH1, H3-5, ENSA, PLEKHA6, POMGNT1, SPECC1, EFCAB14, LTV1, SUPT6H, NT5DC3, PPARGC1B, ABCB10, PXDN, TFRC, SLC2A1, TRAF4, SHCBP1, AKR1B10, TFDP1, PGRMC1, MAT2A, RAB11FIP1, IFNAR1, KCNN4, MDK, BCL7B, DNAJC2, APOL6, ATOX1, PARK7, CTSS, EIF4G1, WNK1, OCLN, ANKRD42, RRP1B, LUZP1, ARL8A, MCM8, POP7, SORT1, UHRF2, IYD, KCNK5, ALG8, EFNA1, EML4, TMEM127, SLC5A6, SIKE1, NOL9, PRDX3, MLXIP, MYO5A, COLGALT1, DOCK7, EMC7, GRHL1, AHCY, OSBPL9, TBPL1, KLHL38, SAR1A, POFUT3, TCP11L1, RHOBTB2, PMPCA, UBE2H, TEAD1, PTPN14, TMEM167A, DNAJB12, PDE12, GRPEL2, ING1, ALDOA, BAHD1, BMPR2, TCOF1, PIGF, EIF2S2, SLC35A4, DIAPH1, RHOG, SGPP1, RPS4X, UQCRH, STAT5B, CTSC, JDP2, ROCK2, RAD54L2, CDC20, ANKIB1, MMP15, DNAJC11, FAT1, CPPED1, RIT1, TCF7L2, ADM, E2F7, DDX20, ESYT2, DCAF10, SP140L, GNAZ, ABHD12, TPM2, DAG1, CUX1, MPV17L, SLC19A3, RRP7A, ENTPD1, VASN, APP, ATP6V1F, GLRX3, IVD, ARNT, PIGS, ATP5MF, ARPC1B, EDEM1, SRM, MFAP3, AHR, CDC6, HIPK2, ATXN1, MAN2A1, PRSS22, NAA20, PAK1IP1, TPP1, SIK1, TBCB, GALM, NBPF11, GAS2L3, MSANTD3, MIDN, RAB26, OSTM1, TENT4A, KIFBP, IL17RA, ARHGAP29, GALNT18, PDGFB, TTF2, SLC25A43, PLS3, RRAS2, UNC13D, CDC73, NANOS1, LYPLA2, ANKRD52, ICOSLG, NT5E, BCL10, AGL, THEM4, DDIT4, SPRYD4, EHD2, FLNB, DOCK11, REEP3, POLR2E, FKBP5, RNF121, LENG8, STUB1, PTPN12, CNNM4, CAPN2, EPB41L4B, ENTREP3, PDZD8, INPP5F, EIF2B2, ERBB3, SMIM13, ZDHHC21, MRPL37, NACC1, TMEM184B, DLGAP4, ELF4, APH1A, CDK17, CISD1, SLC35F6, SKIL, PLEKHS1, IFNGR1, HDGF, LRP11, UBL3, PSMA7, ATP6V1B1, NDUFB6, UCHL3, ITPA, APEH, NAV1, DSTN, FOXO1, TXNDC5, TNFAIP3, SKI, JUN, TGOLN2, TMED5, AP2A2, RALGAPB, MGST2, MRPS16, CNNM3, FZD6, IER5, KLF6, SEC23B, ABLIM1, AIMP1, ADRM1, CEMIP2, PPARA, ASXL2, HEBP2, CD46, GPR157, G6PD, SNX19, TRAF2, PRDM1, PTPDC1, DIP2A, FKBP14, TRPS1, NFATC2, ADISSP, JAK1, LPCAT1, EVI5, CCNE1, SNX27, BCL9L, SLC39A11, TES, TOR1AIP1, TGFBR2, SMARCE1, MEMO1, RPS6KA2, PIGR, LHPP, KRT8, PXMP4, USP8, USP31, SEMA3E, SLC37A4, STRIP1, KRT85, FBN1, RETREG2, SPPL2A, RDX, WSB1, EIF2B5, PRKAR2A, REEP5, CCND3, CREG1, WASHC2C, ABCC1, G3BP1, NR3C1, MYC, HPCAL1, MRPL38, IPO9, GGCX, TP53INP2, CPEB4, TMED4, TGIF1, KIF2C, RNF222, NUDT3, EIF3H, CD55, SREBF1, PWP2, SACK1A, JPH2, FGD6, KCNMB1, RNF144B, PPM1N, CDKN2A, CSF1, CLSTN1, IFITM1, ELOVL4, GAB1, SOD2, CPA4, SMAD1, RTN2, PTMS, ALDOC, MANBAL, CASP7, FTSJ3, B2M, DHCR24, TGFBR1, TPRG1L, FAM91A1, RBBP5, GNPNAT1, ZIC5, STRN, SLC19A1, TSPAN3, TAGLN2, FAM20B, C1orf210, RPS18, POLR2J3, LARP1, LRRN1, FASN, SLC35E3, POGZ, PDXK, AGPAT5, GID4, RNF145, SRGAP1, HSPA5, WDR41, ARPC5, TBC1D24, SLC25A6, IER3, EMD, SMARCD2, ABCA2, SLC39A1, NDUFA5, PTBP3, DEXI, QSER1, ELL2, TOR1AIP2, TNFRSF10B, NDUFA11, PDIA3, MYO1C, TIMM23, MPRIP, CYP1B1, SERBP1, ACAA2, MDM4, SEMA3F, EIF3K, DDX10, STEAP3, RUFY2, KCNMB4, ANK1, RNF115, PHACTR2, DHDDS, SLC25A38, DTL, ZNF286A, NT5DC2, SLC9A6, ZFYVE9, MRPL12, AGBL5, MET, DENND11, REL, GBA1, MRS2, PDZD2, SLC35C1, C1orf174, TIAL1, RAB15, MYL9, BCL2L12, COLEC10, PPA1, SLC35E1, SLC25A12, ANP32B, SH3RF1, PRCP, SLC39A14, GTF2H5, CRIM1, GPAM, ZC3HAV1, CDC42SE1, SOS1, RPTOR, PHKG2, GPT2, ERP44, MAFK, DDAH1, FNDC3B, CCL22, CYRIB, HDAC1, MRPL39, SFXN4, ARHGEF5, SERPINE1, ACTR5, CCDC6, ARCN1, RAP1GDS1, PPP3CB, IFRD2, LIPA, BCAP31, ZHX3, PTGFRN, FRK, SLC18B1, XPR1, ZBTB10, BMP3, ZNF710, CALR, MCFD2, CDS2, UROD, IL6R, STARD7, OLR1, NOTCH2, IL10RB, RPL18A, SLC25A33, SLC6A8, ATP6V0B, USP25, DAB2IP, SWAP70, ATP6AP1, HIPK3, DPH2, KLHL18, MED30, ACOX1, SLC37A3, SOAT1, WNT5A, CPM, DOCK9, BACE2, DFFB, TMEM248, ANAPC16, MEPCE, TFF1, SGMS2, PLXNA2, TAF4B, LGALS3BP, SRGAP2, QSOX1, IP6K1, SSBP2, ULBP2, SERAC1, FHIP2A, KAT2B, NDUFS7, CTC1, VDAC2, JAM2, MRPS27, STK40, BAZ2A, LIMA1, ZDHHC9, MKLN1, PGM1, CAPZA2, PEX11B, NOL8, ALS2CL, NPY4R, SLC26A2, FURIN, NR4A3, NHLRC2, DSC2, HOOK1, ITSN2, SAMD9, ARSB, ZNF384, RFK, RBM22, CNP, LAMB1, LATS2, ID3, GALNT6, TMEM63A, DERL1, EDN1, ASS1, MINK1, IER2, EIF3A, HLA-E, DNTTIP2, TIMM17A, GBA2, IARS2, WIPF2, RP2, NAV2, RPRD1B, LRRC8B, UBE2D1, IFNAR2, FNDC3A, ZC2HC1A, SLC2A14, CCDC124, SCNN1A, KDM5C, GLRX, RASAL2, RTKN, TULP4, CCN1, GRIN2D, TIMM8B, DYNC2H1, UBE2G2, TRIM33, DDOST, RPN2, SCIN, SCAMP3, INPP4A, SPART, PITX2, USP2, VEGFC, SFXN1, NPNT, PSMB1, FCHO2, DCTN4, NSF, SMOC1, ANKH, HECTD3, CPSF4, TAPBP, SPTLC2, AFG2A, HPSE, OTUD4, PPT1, CD59, TNFAIP2, AP3D1, RPL29, KCTD3, NF2, NDUFB5, TGFB3, CCDC50, SEMA7A, HK1, TMEM115, F2RL1, TRAM1, ANKRD13B, DYNC1LI1, VMA21, SGTB, USP36, HYOU1, CEP120, MFSD2A, RCC1L, TMEM192, MEF2D, PTDSS2, IMPDH1, CNN3, SGO1, BAIAP2, NKIRAS2, ABL2, TMEM214, ACLY, BLTP2, S100A8, HMGA1, NDRG3, ELOVL6, DLST, PAQR5, FRRS1, IPPK, CNDP2, FOXJ3, TIGD2, CPE, LTA4H, SUOX, NDUFA12, QPRT, BLMH, ETV3, TKT, LLPH, BIRC5, ADAR, RBM28, RABGEF1, NOL10, ENG, JARID2, MIA3, ARHGEF2, SPSB1, FGFR2, TRIM4, SLC35H1, PPIB, WDR11, CORO2A, JUP, GLCCI1, FAM8A1, ZNF592, KCTD10, ADAM9, ZFAND5, TMEM154, SACS, NEBL, CPTP, CEP350, PPARG, PLEKHA1, SLFN11, CACUL1, IQSEC1, DOCK3, LONRF3, NOA1, BAK1, NFYB, FOLR1, CTPS1, SDR42E1, CPS1, SRP68, MLH1, ACY1, PIK3C2B, RPS14, CDH5, ISCA1, ATP2A2, GLRX2, PDLIM5, HDAC5, HAUS8, ST6GAL1, CLDN1, RMDN1, TANGO2, C3orf70, GSTM3, RRP15, EIF4A3, ALG14, CYCS, TFPI, PPIF, POLDIP2, PLCE1, KIF23, EDEM3, SLC10A7, B4GALT5, TXNRD1, TBC1D1, DNAJB9, PNPLA3, SLC46A3, CREB3L2, TRPM7, TPD52, QTMAN, PTGES, DNAJC3, PM20D2, HOOK3, UFM1, SKAP2, PCYT1A, ARL6IP4, CIAPIN1, TMCO1, TNFAIP1, RNF139, OPHN1, INTS7, GDF11, RARA, SSU72, CEP104, FAM3C, ZNF394, MRPS5, PTPN4, CITED4, PHRF1, PSMB9, RPS6KA5, CXCL16, EIF3L, MAGI3, TRIM29, NHERF2, RHOV, SLC43A2, MGAT4A, MMAB, SLC25A5, POU2F3, RNH1, WDR37, PRKAA1, PPTC7, RECK, FDX1, MTA3, PXK, C2CD2, EEIG2, PFKFB2, SURF4, PEX2, KITLG, RPP14, MAP3K9, LPCAT3, C8orf76, ZSWIM1, SAMHD1, IDS, PSAP, LTBR, S100A7A, SLC6A9, ESPL1, NDST1, TNFRSF21, MFN1, TMEM209, DESI1, CGN, TACO1, MFAP2, RNF20, SYPL1, XPO6, XPNPEP3, PRR13, PHTF2, DENND4C, KLF8, SSR2, BPTF, IKZF5, EIF4EBP2, TACC1, SPAST, PAXBP1, KIAA0513, RHOC, NUCB1, TRIM59, TFAP2C, ARRB2, NUFIP2, AEN, VCF1, EMP2, ULBP3, FIG4, ZNF277, PVR, BROX, C1GALT1C1, BMPR1B, C1QBP, DSN1, C1orf116, CRTAP, SLC15A1, LRRC8D, DYNLL1, EGFR, ATF3, CALU, ARHGAP44, GANAB, GLUL, UQCRFS1, H3-3B, CAP1, YOD1, UQCRC1, VCL, ACAA1, INO80, RNF103, SLFN12, SRPRA, SLC36A1, PTGS1, GMPR, STAT3, PPM1H, TMEM109, PLXNA1, SLC9A7, WDR17, PLEKHA8, ELMO1, FOS, KRT80, ACVR2B, GREB1, WDR35, LACTB2, WASL, ITGA2, MRPS18B, SMAGP, AQR, CTDSPL, QSOX2, MAPK8IP2, OMA1, SAMD12, CDK6, ZYG11B, TMED10, IL1RAP, TOR3A, JUND, MYLK3, HSPA4L, BTG3, GNG12, ERMP1, COX10, E2F3, NABP2, RFT1, GRHPR, TRIP10, SYNGR1, MTAP, LIMD1, PALM2AKAP2, PTPRF, PLEKHB2, ACP2, TGFBI, TSC22D4, IGSF3, TNS4, DUSP1, SUMF2, SLC1A5, ZBTB7A, GGA2, CTDSP2, NOC2L, PROM2, ROBO1, CRLF3, GOLGA4, MBOAT2, H2BC18, KRT7, NKRF, HIVEP1, ENPEP, BMERB1, SMAD3, ARL8B, VPS28, PHC1, PSME4, AGPAT3, NABP1, TAB2, PRCC, EYA2, RHBDL2, RBMS2, PFKM, CREBZF, SYNJ1, ISG20L2, PEA15, KLHDC10, MACC1, FOXN2, MED17, CIAO1, RAC1, NCEH1, CTNS, EPB41L1, NDFIP1, PRKAB2, SAMD8, RND3, CBX8, SLC16A10, TTC39B, ALG9, HERPUD1, ABCC5, SLC25A32, NSUN2, TIMM10, MTRF1L, SLC9D1, VDR, TDRD1, ENDOU, SSR3, MAN1A2, DCAF7, GINM1, MLLT10, SYNGR2, IL6ST, SRD5A1, C9orf40, PITPNA, PCNT, KIAA0930, WBP2, RASA1, GPR75, BCCIP, MALT1, SPCS3, DCPS, IPMK, FBXO38, NEK4, PHLDA2, USP6NL, EIF3D, HID1, NDC1, ZWINT, VAMP8, CBX2, DUSP5, INTS6, CAV1, UGGT1, RPL22, DCUN1D5, SDC1, MANSC1, POU6F2, ZMIZ1, POGLUT3, PACSIN1, GULP1, CPNE8, UBE2Q1, TMBIM4, ZNFX1, CLTA, LIMCH1, COPS6, MYBL2, PLXND1, MSANTD4, LRP10, SLC10A3, FHL2, BPNT1, ITPRIP, SLC16A4, RABL2B, CAST, TAF13, C17orf58, CCNY, TSEN54, FAM217B, GCH1, RNF149, SLC7A1, H1-0, SLC33A1, AP1S1, ATF1, PXDC1, FAM135A, NAP1L1, TIMCC, MIGA1, LCLAT1, GPR137B, LARP4B
